Paper: PMC7093549 (part 5 of 6)
Gene lists read by software from the paper's tables and supplementary files (Rummagene). Names were converted to human gene symbols, whatever the organism studied; row order is not kept.

Column: 41598_2020_62279_MOESM2_ESM.xlsx-ST27-Unnamed_58
Caption: Supplementary Dataset
Genes (63): FOXA1, FYN, GATA3, GNL3, GRB2, HCFC2, HMGB1, IGF1, IL6, INS, IRF1, IRS1, JAK2, JUN, KAT2B, KMT2C, KRAS, LCK, MAP2K4, MAPK1, MAPK14, MAPK8, MAX, MDM4, MED1, MLH1, MRE11, NBN, NCOA2, NCOR1, NF1, NF2, NFKB1, NIPBL, NOTCH1, NOTCH2, PDPK1, PIK3CA, PIK3CB, PIK3R1, PIK3R2, PLCG1, POLE, PPARA, PPP2R1A, PPP2R5D, PTEN, PTPN11, RAC1, RAD51C, RB1, RELA, RPL5, SERPINE1, SMARCB1, SRC, TGFB1, TOP2A, TP53, VEGFA, WWTR1, XRCC1, YAP1

Column: 41598_2020_62279_MOESM2_ESM.xlsx-ST27-Unnamed_59
Caption: Supplementary Dataset
Genes (61): FYN, GATA3, GJB2, GRB2, GSTP1, HMGB1, IGF1, IL6, INS, IRF1, IRS1, JAK2, JUN, KAT2B, KMT2C, KRAS, LARP7, MAP2K4, MAPK1, MAPK14, MAPK8, MAX, MDM4, MED1, MRE11, NBN, NCOA2, NCOA6, NF1, NF2, NFKB1, NIPBL, NOTCH1, PDPK1, PIK3CA, PIK3CB, PIK3R1, PIK3R2, PIK3R3, PPARA, PPP2R1A, PPP2R5D, PTEN, PTPN11, RAC1, RAC3, RB1, RBBP8, RELA, RRM1, SERPINE1, SOD2, SRC, STAT3, TOP2A, TOP3A, TP53, VEGFA, WWTR1, XRCC1, YAP1

Column: 41598_2020_62279_MOESM2_ESM.xlsx-ST27-Unnamed_60
Caption: Supplementary Dataset
Genes (64): GATA3, GNL3, GRB2, GSTP1, HCFC2, HMGB1, IGF1, IL6, INS, IRF1, IRS1, JAK2, JUN, KAT2B, KMT2C, KRAS, LARP7, LCK, MAP2K4, MAP3K1, MAPK1, MAPK14, MAPK8, MAX, MDM4, MED1, MRE11, NBN, NCOA2, NCOA6, NCOR1, NF1, NF2, NFKB1, NIPBL, NOTCH1, NOTCH2, PDPK1, PIK3CA, PIK3CB, PIK3R1, PLCG1, PPARA, PPP2R1A, PPP2R5D, PTEN, PTPN11, RAC1, RAD51C, RB1, RBBP8, RELA, RRM1, SERPINE1, SF3B1, SMARCB1, SRC, STAT3, TGFB1, TP53, VEGFA, WWTR1, XRCC1, YAP1

Column: 41598_2020_62279_MOESM2_ESM.xlsx-ST27-Unnamed_61
Caption: Supplementary Dataset
Genes (61): GJB2, GRB2, GSTP1, HCFC2, HMGB1, IGF1, IL6, INS, IRF1, IRS1, JAK2, JUN, KAT2B, KMT2C, KRAS, LARP7, LCK, MAP2K4, MAPK1, MAPK14, MAPK8, MAX, MDM4, MED1, MLH1, MRE11, NBN, NCOA6, NCOR1, NF1, NF2, NFKB1, NIPBL, NOTCH1, PDPK1, PIK3CA, PIK3CB, PIK3R1, PIK3R2, PLCG1, PPP2R1A, PTEN, PTPN11, RAC1, RAC3, RAD51, RB1, RBBP8, RNF8, RPA1, RPA3, RPL5, SMARCB1, SRC, STAT3, TGFB1, TP53, TUBB1, VEGFA, XRCC1, YAP1

Column: 41598_2020_62279_MOESM2_ESM.xlsx-ST27-Unnamed_62
Caption: Supplementary Dataset
Genes (55): GNL3, GSTP1, HMGB1, IGF1, IL6, INS, IRF1, IRS1, JAK2, JUN, KAT2B, KMT2C, KRAS, LCK, MAP2K4, MAPK1, MAPK14, MAX, MDM4, MED1, MLH1, NCOA2, NCOR1, NF1, NF2, NFKB1, NIPBL, NOTCH1, NOTCH2, PALB2, PDPK1, PERP, PIK3CA, PIK3R1, PIK3R2, PPARA, PPP2R5D, PTEN, PTPN11, RAC1, RAC3, RAD51, RB1, RELA, RPA3, SERPINE1, SMARCB1, SMARCE1, SOD2, SRC, STAT3, TGFB1, VEGFA, WWTR1, YAP1

Column: 41598_2020_62279_MOESM2_ESM.xlsx-ST27-Unnamed_63
Caption: Supplementary Dataset
Genes (55): GRB2, HCFC2, IGF1, IL6, INPP4B, IRF1, IRS1, JAK2, JUN, KAT2B, KMT2C, KRAS, LCK, MAP2K4, MAP3K1, MAPK1, MAPK14, MAPK8, MAX, MDM4, MED1, MLH1, NCOA2, NCOA6, NCOR1, NF2, NFKB1, NIPBL, NOTCH1, NOTCH2, PDPK1, PIK3CA, PIK3R1, PIK3R2, PIK3R3, PLCG1, PPARA, PPP2R1A, PTEN, RAC1, RAC3, RAD51, RAD51C, RB1, RELA, RNF8, RPL5, SERPINE1, SMARCB1, SRC, STAT3, TGFB1, TNFRSF11B, WWTR1, YAP1

Column: 41598_2020_62279_MOESM2_ESM.xlsx-ST27-Unnamed_64
Caption: Supplementary Dataset
Genes (58): GSTP1, HMGB1, IL6, INPP4B, INS, IRS1, JAK2, JUN, KAT2B, KMT2C, KRAS, LCK, MAP2K4, MAP3K1, MAPK1, MAPK14, MAPK8, MAX, MDM4, MED1, MLH1, NCOA6, NCOR1, NF1, NFKB1, NIPBL, NOTCH1, NOTCH2, PALB2, PDPK1, PERP, PIK3CA, PIK3CB, PIK3R1, PIK3R2, PIK3R3, PLCG1, PPARA, PPP2R1A, PPP2R5D, PTEN, PTPN11, RAC3, RB1, RBBP8, RELA, RNF8, RPA3, SERPINE1, SMARCB1, SMARCE1, SRC, STAT3, TGFB1, TOP2A, TP53, VEGFA, YAP1

Column: 41598_2020_62279_MOESM2_ESM.xlsx-ST27-Unnamed_65
Caption: Supplementary Dataset
Genes (52): HCFC2, IGF1, INPP4B, INS, IRF1, JAK2, JUN, KAT2B, KMT2C, KRAS, LCK, MAP2K4, MAP3K1, MAPK1, MAPK14, MAX, MDM4, MED1, MLH1, MRE11, NCOR1, NF1, NF2, NFKB1, NOTCH1, NOTCH2, PALB2, PDPK1, PERP, PIK3CA, PIK3CB, PIK3R1, PIK3R2, PLCG1, PMS2, PPARA, PPP2R5D, PTEN, RAC1, RBBP8, RELA, RPL5, SERPINE1, SMARCB1, SOD2, SRC, STAT3, TGFB1, TOP2A, TP53, VEGFA, WWTR1

Column: 41598_2020_62279_MOESM2_ESM.xlsx-ST27-Unnamed_66
Caption: Supplementary Dataset
Genes (56): HMGB1, IL6, INS, IRF1, IRS1, JUN, KAT2B, KMT2C, KRAS, LCK, MAP2K4, MAP3K1, MAPK1, MAPK14, MAPK8, MDM4, MED1, MLH1, MRE11, NBN, NCOA2, NCOA6, NF2, NFKB1, NIPBL, NOTCH1, NOTCH2, PDPK1, PERP, PIK3CA, PIK3CB, PIK3R1, PIK3R2, PLCG1, POLE, PPARA, PPP2R1A, PTEN, PTPN11, RAC1, RAC3, RB1, RELA, RNF8, SERPINE1, SMARCB1, SMARCE1, SOD2, SRC, STAT3, TGFB1, TOP2A, TP53, TUBB1, VEGFA, XRCC1

Column: 41598_2020_62279_MOESM2_ESM.xlsx-ST27-Unnamed_67
Caption: Supplementary Dataset
Genes (56): IGF1, INPP4B, IRF1, IRS1, JAK2, KAT2B, KRAS, LCK, MAP2K4, MAP3K1, MAPK1, MAPK14, MAPK8, MAX, MDM4, MED1, MLH1, MRE11, NBN, NCOA2, NCOA6, NCOR1, NF1, NFKB1, NIPBL, NOTCH1, PDPK1, PERP, PIK3CA, PIK3CB, PIK3R1, PIK3R2, PIK3R3, PLCG1, PPARA, PPP2R1A, PTEN, PTPN11, RAC1, RAD51, RB1, RBBP8, RELA, RNF8, RPA1, SMARCB1, SOD2, SRC, STAT3, TGFB1, TOP2A, TP53, VEGFA, WWTR1, XRCC1, YAP1

Column: 41598_2020_62279_MOESM2_ESM.xlsx-ST27-Unnamed_68
Caption: Supplementary Dataset
Genes (56): IL6, INS, IRS1, JAK2, JUN, KMT2C, LCK, MAP2K4, MAP3K1, MAPK1, MAPK14, MAPK8, MAX, MDM4, MED1, MLH1, MRE11, NBN, NCOA2, NCOA6, NCOR1, NF1, NF2, NIPBL, NOTCH1, NOTCH2, NQO2, PERP, PIGB, PIK3CA, PIK3CB, PIK3R1, PIK3R2, PIK3R3, PLCG1, PPARA, PPP2R1A, PPP2R5D, PTPN11, RAC1, RAC3, RAD51, RAD51C, RBBP8, RELA, RPA3, RPL5, SOD2, SRC, STAT3, TGFB1, TOP2A, TP53, VEGFA, WWTR1, YAP1

Column: 41598_2020_62279_MOESM2_ESM.xlsx-ST27-Unnamed_69
Caption: Supplementary Dataset
Genes (51): INPP4B, IRF1, JAK2, JUN, KAT2B, KRAS, MAP2K4, MAP3K1, MAPK1, MAPK14, MAPK8, MAX, MDM4, MED1, MLH1, MRE11, NBN, NCOA2, NCOA6, NCOR1, NF1, NF2, NIPBL, NOTCH1, NOTCH2, PDPK1, PIK3CA, PIK3CB, PIK3R1, PIK3R2, PIK3R3, PPARA, PPP2R1A, PTEN, RAC1, RAD51, RB1, RELA, RNF8, RPL5, RRM1, SERPINE1, SRC, STAT3, TGFB1, TNFRSF11B, TOP2A, TP53, VEGFA, WWTR1, YAP1

Column: 41598_2020_62279_MOESM2_ESM.xlsx-ST27-Unnamed_70
Caption: Supplementary Dataset
Genes (52): INS, IRS1, JUN, KAT2B, KMT2C, KRAS, LCK, MAP3K1, MAPK1, MAPK14, MAPK8, MAX, MDM4, MED1, MLH1, MRE11, NBN, NCOA2, NCOA6, NCOR1, NFKB1, NOTCH1, NOTCH2, PIK3CA, PIK3CB, PIK3R1, PIK3R2, PIK3R3, PLCG1, PPP2R1A, PPP2R5D, PTEN, PTPN11, RAC1, RAC3, RAD51C, RB1, RECQL, RELA, RNF8, RPL5, SERPINE1, SF3B1, SMARCB1, STAT3, TGFB1, TOP2A, TP53, VEGFA, WWTR1, XRCC1, YAP1

Column: 41598_2020_62279_MOESM2_ESM.xlsx-ST27-Unnamed_71
Caption: Supplementary Dataset
Genes (51): IRF1, JAK2, KAT2B, KMT2C, KRAS, LCK, MAP2K4, MAPK1, MAPK14, MAPK8, MAX, MDM4, MED1, MLH1, MRE11, NBN, NCOA2, NCOA6, NCOR1, NFKB1, NIPBL, NOTCH1, NOTCH2, PDPK1, PIK3CB, PIK3R1, PIK3R2, PIK3R3, PLCG1, POLE, PPARA, PPP2R1A, PPP2R5D, PTEN, PTPN11, RAC1, RB1, RBBP8, RELA, RNF8, RPL5, SERPINE1, SMARCB1, SMARCE1, SRC, TGFB1, TOP2A, TP53, VEGFA, WWTR1, XRCC1

Column: 41598_2020_62279_MOESM2_ESM.xlsx-ST27-Unnamed_72
Caption: Supplementary Dataset
Genes (49): IRS1, JUN, KMT2C, KRAS, LARP7, LCK, MAP2K4, MAP3K1, MAPK14, MAPK8, MAX, MDM4, MED1, MLH1, MRE11, NBN, NCOA6, NCOR1, NF1, NFKB1, NIPBL, NOTCH1, NOTCH2, PALB2, PERP, PIK3R1, PIK3R2, PIK3R3, POLE, PPARA, PPP2R1A, PTEN, PTPN11, RAC1, RAC3, RB1, RBBP8, RECQL, RELA, RNF8, SERPINE1, SMARCB1, SMARCE1, SRC, STAT3, TP53, VEGFA, XRCC1, YAP1

Column: 41598_2020_62279_MOESM2_ESM.xlsx-ST27-Unnamed_73
Caption: Supplementary Dataset
Genes (53): JAK2, KAT2B, KRAS, LARP7, LCK, MAP2K4, MAP3K1, MAPK1, MAPK8, MAX, MDM4, MED1, MLH1, MRE11, NBN, NCOA2, NCOA6, NCOR1, NF1, NF2, NFKB1, NIPBL, NOTCH1, NOTCH2, NQO2, PALB2, PDPK1, PIK3CA, PIK3R2, PIK3R3, PLCG1, PPARA, PPP2R1A, PTEN, PTPN11, RAC1, RAD51, RB1, RBBP8, RELA, RNF43, RNF8, RPA1, SERPINE1, SMARCB1, SMARCE1, SRC, STAT3, TGFB1, VEGFA, WWTR1, XRCC1, YAP1

Column: 41598_2020_62279_MOESM2_ESM.xlsx-ST27-Unnamed_74
Caption: Supplementary Dataset
Genes (50): JUN, KMT2C, LARP7, LCK, MAP2K4, MAP3K1, MAPK1, MAPK14, MAX, MDM4, MED1, MLH1, MRE11, NBN, NCOA2, NCOA6, NCOR1, NF1, NF2, NFKB1, NIPBL, NOTCH1, NOTCH2, PDPK1, PERP, PIK3CA, PIK3CB, PIK3R1, PIK3R3, PLCG1, PPARA, PPP2R1A, PPP2R5D, PTEN, PTPN11, RAC1, RAD51, RAD51C, RB1, RELA, RNF8, RPA3, RPL5, SMARCE1, SOD2, SRC, STAT3, TGFB1, TOP2A, YAP1

Column: 41598_2020_62279_MOESM2_ESM.xlsx-ST27-Unnamed_75
Caption: Supplementary Dataset
Genes (48): KAT2B, KRAS, LCK, MAP2K4, MAP3K1, MAPK1, MAPK14, MAPK8, MDM4, MED1, MLH1, MRE11, NBN, NCOA2, NCOA6, NCOR1, NF1, NF2, NFKB1, NIPBL, NOTCH1, NOTCH2, PERP, PIGB, PIK3CA, PIK3CB, PIK3R1, PIK3R2, PLCG1, PPARA, PPP2R1A, PTEN, RAC1, RAC3, RB1, RELA, RNF43, RNF8, RPA1, RPL5, RRM1, SERPINE1, SRC, STAT3, TGFB1, TOP2A, TOP3A, TP53

Column: 41598_2020_62279_MOESM2_ESM.xlsx-ST27-Unnamed_76
Caption: Supplementary Dataset
Genes (48): KMT2C, LCK, MAP2K4, MAP3K1, MAPK1, MAPK14, MAPK8, MAX, MED1, MLH1, MRE11, NBN, NCOA2, NCOA6, NCOR1, NF1, NF2, NFKB1, NIPBL, NOTCH1, NOTCH2, PALB2, PDPK1, PIGB, PIK3CA, PIK3CB, PIK3R1, PIK3R2, PLCG1, PPARA, PPP2R1A, PTEN, PTPN11, RAC3, RB1, RBBP8, RELA, RPA1, RPA3, RPL5, SERPINE1, SMARCB1, SOD2, STAT3, TGFB1, TOP2A, TP53, VEGFA

Column: 41598_2020_62279_MOESM2_ESM.xlsx-ST27-Unnamed_77
Caption: Supplementary Dataset
Genes (46): KRAS, MAP2K4, MAP3K1, MAPK1, MAPK14, MAPK8, MAX, MDM4, MLH1, MRE11, NBN, NCOA2, NCOA6, NCOR1, NF2, NFKB1, NIPBL, NOTCH1, NOTCH2, PALB2, PERP, PIK3CA, PIK3CB, PIK3R1, PIK3R2, POLE, PPARA, PPP2R1A, PPP2R5D, PTEN, PTPN11, RAC1, RB1, RBBP8, RELA, RPA3, SERPINE1, SMARCB1, SMARCE1, SOD2, SRC, TGFB1, TP53, TUBB1, VEGFA, WWTR1

Column: 41598_2020_62279_MOESM2_ESM.xlsx-ST27-Unnamed_78
Caption: Supplementary Dataset
Genes (47): LARP7, MAP3K1, MAPK1, MAPK14, MAPK8, MAX, MDM4, MED1, MRE11, NBN, NCOA2, NCOA6, NF1, NFKB1, NIPBL, NOTCH1, NOTCH2, PALB2, PDPK1, PIK3CA, PIK3R1, PIK3R2, PIK3R3, PLCG1, POLE, PPARA, PPP2R1A, PTEN, PTPN11, RAC3, RAD51, RB1, RELA, RNF43, RNF8, RPL5, SMARCB1, SMARCE1, SOD2, SRC, STAT3, TNFRSF11B, TOP2A, TP53, VEGFA, WWTR1, XRCC1

Column: 41598_2020_62279_MOESM2_ESM.xlsx-ST27-Unnamed_79
Caption: Supplementary Dataset
Genes (50): LCK, MAPK1, MAPK14, MAPK8, MAX, MDM4, MED1, MLH1, NBN, NCOA2, NCOA6, NCOR1, NF2, NIPBL, NOTCH1, NOTCH2, PALB2, PDPK1, PERP, PIGB, PIK3CA, PIK3CB, PIK3R1, PIK3R2, PIK3R3, PLCG1, PMS2, POLE, PPARA, PPP2R1A, PTEN, PTPN11, RAC1, RB1, RELA, RNF43, RNF8, RPA1, RPL5, SERPINE1, SOD2, SRC, STAT3, TGFB1, TOP2A, TP53, VEGFA, WWTR1, XRCC1, YAP1

Column: 41598_2020_62279_MOESM2_ESM.xlsx-ST27-Unnamed_80
Caption: Supplementary Dataset
Genes (46): MAP2K4, MAPK14, MAPK8, MAX, MDM4, MED1, MLH1, MRE11, NCOA2, NCOA6, NCOR1, NF1, NFKB1, NOTCH1, NOTCH2, PDPK1, PERP, PIGB, PIK3CA, PIK3R1, PIK3R2, PLCG1, PMS2, POLE, PPARA, PPP2R1A, PTEN, PTPN11, RAC1, RAD51, RB1, RBBP8, RPA1, RPA3, RPL5, SERPINE1, SMARCB1, SRC, STAT3, TGFB1, TNFRSF11B, TP53, VEGFA, WWTR1, XRCC1, YAP1

Column: 41598_2020_62279_MOESM2_ESM.xlsx-ST27-Unnamed_81
Caption: Supplementary Dataset
Genes (47): MAP3K1, MAPK8, MAX, MDM4, MED1, MLH1, MRE11, NBN, NCOA6, NCOR1, NF1, NF2, NIPBL, NOTCH1, NOTCH2, PDPK1, PERP, PIGB, PIK3CA, PIK3CB, PIK3R2, PLCG1, PMS2, POLE, PPARA, PPP2R1A, PTEN, RAC1, RAC3, RAD51, RB1, RBBP8, RELA, RPA3, RRM1, SERPINE1, SMARCB1, SOD2, STAT3, TGFB1, TNFRSF11B, TOP2A, TP53, VEGFA, WWTR1, XRCC1, YAP1

Column: 41598_2020_62279_MOESM2_ESM.xlsx-ST27-Unnamed_82
Caption: Supplementary Dataset
Genes (46): MAPK1, MAX, MDM4, MED1, MLH1, MRE11, NBN, NCOA2, NCOR1, NF1, NF2, NFKB1, NOTCH1, NOTCH2, PALB2, PDPK1, PERP, PIK3CA, PIK3CB, PIK3R1, PIK3R3, PMS2, POLE, PPARA, PTEN, PTPN11, RAC1, RAC3, RB1, RBBP8, RELA, RPL5, SERPINE1, SF3B1, SMARCB1, SOD2, SRC, TGFB1, TNFRSF11B, TOP2A, TP53, VEGFA, WWTR1, XRCC1, YAP1, ZC3H13

Column: 41598_2020_62279_MOESM2_ESM.xlsx-ST27-Unnamed_83
Caption: Supplementary Dataset
Genes (45): MAPK14, MDM4, MED1, MLH1, MRE11, NBN, NCOA2, NCOA6, NF1, NF2, NFKB1, NIPBL, NOTCH2, PDPK1, PERP, PIGB, PIK3CA, PIK3CB, PIK3R1, PIK3R2, PIK3R3, POLE, PPARA, PPP2R1A, PTPN11, RAC1, RAD51, RB1, RBBP8, RELA, RNF8, RRM1, SERPINE1, SMARCB1, SOD2, SPOP, SRC, STAT3, TNFRSF11B, TOP2A, TOP3A, TP53, VEGFA, WWTR1, YAP1

Column: 41598_2020_62279_MOESM2_ESM.xlsx-ST27-Unnamed_84
Caption: Supplementary Dataset
Genes (45): MAPK8, MED1, MLH1, MRE11, NBN, NCOA2, NCOA6, NF1, NF2, NFKB1, NIPBL, NOTCH1, PALB2, PDPK1, PERP, PIGB, PIK3CA, PIK3CB, PIK3R1, PIK3R2, PIK3R3, PLCG1, PPARA, PPP2R1A, PTEN, RAC1, RAC3, RAD51, RB1, RELA, RNF8, RPL5, SERPINE1, SMARCB1, SMARCE1, SOD2, SRC, STAT3, TGFB1, TP53, VEGFA, WWTR1, XRCC1, YAP1, ZC3H13

Column: 41598_2020_62279_MOESM2_ESM.xlsx-ST27-Unnamed_85
Caption: Supplementary Dataset
Genes (44): MAX, MLH1, MRE11, NBN, NCOA2, NCOA6, NCOR1, NF2, NFKB1, NIPBL, NOTCH1, NOTCH2, PDPK1, PERP, PIK3CA, PIK3CB, PIK3R1, PIK3R2, PIK3R3, PLCG1, PMS2, PPP2R1A, PTEN, PTPN11, RAC1, RAC3, RAD51, RB1, RBBP8, RNF8, RPL5, RRM1, SERPINE1, SMARCB1, SOD2, SRC, STAT3, TGFB1, TNFRSF11B, TUBB1, VEGFA, WWTR1, XRCC1, YAP1

Column: 41598_2020_62279_MOESM2_ESM.xlsx-ST27-Unnamed_86
Caption: Supplementary Dataset
Genes (42): MDM4, MRE11, NBN, NCOA2, NCOA6, NCOR1, NF1, NFKB1, NIPBL, NOTCH1, NOTCH2, PALB2, PERP, PIK3CA, PIK3CB, PIK3R1, PIK3R2, PIK3R3, PLCG1, PMS2, POLE, PPP2R1A, PPP2R5D, PTEN, RAC1, RAD51, RAD51C, RB1, RBBP8, RELA, RPL5, SERPINE1, SMARCB1, SMARCE1, SRC, STAT3, TGFB1, TNFRSF11B, TP53, VEGFA, WWTR1, YAP1

Column: 41598_2020_62279_MOESM2_ESM.xlsx-ST27-Unnamed_87
Caption: Supplementary Dataset
Genes (43): MED1, NBN, NCOA2, NCOA6, NCOR1, NF1, NF2, NIPBL, NOTCH1, NOTCH2, PALB2, PDPK1, PIK3CA, PIK3CB, PIK3R1, PIK3R2, PIK3R3, PMS2, POLE, PPARA, PPP2R1A, PPP2R5D, PTEN, RAC1, RAC3, RAD51, RAD51C, RB1, RBBP8, RELA, RNF8, SERPINE1, SMARCB1, SMARCE1, SOD2, SRC, STAT3, TGFB1, TNFRSF11B, TP53, VEGFA, WWTR1, YAP1

Column: 41598_2020_62279_MOESM2_ESM.xlsx-ST27-Unnamed_88
Caption: Supplementary Dataset
Genes (43): MLH1, NCOA2, NCOA6, NCOR1, NF1, NF2, NFKB1, NOTCH1, NOTCH2, PDPK1, PERP, PIK3CA, PIK3CB, PIK3R1, PIK3R2, PIK3R3, PLCG1, POLE, PPARA, PPP2R1A, PPP2R5D, PTEN, PTPN11, RAD51, RAD51C, RB1, RBBP8, RELA, RNF43, RNF8, RPA1, SF3B1, SMARCB1, SMARCE1, SOD2, SRC, STAT3, TGFB1, TNFRSF11B, TP53, VEGFA, WWTR1, XRCC1

Column: 41598_2020_62279_MOESM2_ESM.xlsx-ST27-Unnamed_89
Caption: Supplementary Dataset
Genes (41): MRE11, NCOA6, NCOR1, NF1, NF2, NFKB1, NIPBL, NOTCH2, PDPK1, PERP, PIK3CA, PIK3R1, PIK3R2, PIK3R3, PLCG1, PPARA, PPP2R1A, PPP2R5D, PTEN, PTPN11, RAC1, RAD51C, RB1, RBBP8, RECQL, RNF8, RPA1, RPA3, SERPINE1, SMARCB1, SMARCE1, SOD2, SRC, STAT3, TGFB1, TNFRSF11B, TOP2A, TP53, VEGFA, WWTR1, XRCC1

Column: 41598_2020_62279_MOESM2_ESM.xlsx-ST27-Unnamed_90
Caption: Supplementary Dataset
Genes (41): NBN, NCOR1, NF1, NF2, NFKB1, NIPBL, NOTCH1, PDPK1, PERP, PIK3CA, PIK3CB, PIK3R1, PIK3R2, PIK3R3, PLCG1, PMS2, PPARA, PPP2R1A, PPP2R5D, PTEN, PTPN11, RAC1, RB1, RBBP8, RECQL, RELA, RPA1, RPA3, RPL5, SMARCB1, SMARCE1, SOD2, SRC, STAT3, TGFB1, TNFRSF11B, TP53, VEGFA, WWTR1, XRCC1, YAP1

Column: 41598_2020_62279_MOESM2_ESM.xlsx-ST27-Unnamed_91
Caption: Supplementary Dataset
Genes (38): NCOA2, NF1, NF2, NFKB1, NIPBL, NOTCH1, NOTCH2, PERP, PIK3CA, PIK3CB, PIK3R1, PIK3R2, PLCG1, POLE, PPARA, PPP2R1A, PPP2R5D, PTEN, PTPN11, RAC1, RBBP8, RECQL, RELA, RNF8, RPA3, RPL5, RRM1, SERPINE1, SMARCE1, SOD2, SRC, STAT3, TGFB1, TOP2A, UROD, VEGFA, XRCC1, YAP1

Column: 41598_2020_62279_MOESM2_ESM.xlsx-ST27-Unnamed_92
Caption: Supplementary Dataset
Genes (39): NCOA6, NF2, NFKB1, NIPBL, NOTCH1, NOTCH2, NQO2, PIK3CA, PIK3CB, PIK3R1, PIK3R2, PLCG1, PMS2, PPARA, PPP2R1A, PPP2R5D, PTEN, PTPN11, RAC1, RAC3, RAD51, RECQL, RELA, RNF43, RNF8, RPA1, RPL5, RRM1, SERPINE1, SF3B1, SOD2, SRC, STAT3, TGFB1, TOP2A, TP53, VEGFA, WWTR1, YAP1

Column: 41598_2020_62279_MOESM2_ESM.xlsx-ST27-Unnamed_93
Caption: Supplementary Dataset
Genes (35): NCOR1, NFKB1, NIPBL, NOTCH1, NOTCH2, PALB2, PDPK1, PIK3CB, PIK3R1, PIK3R2, PIK3R3, POLE, PPARA, PPP2R1A, PPP2R5D, PTEN, PTPN11, RAC1, RAC3, RAD51, RB1, RELA, RNF8, RPA1, RPA3, SERPINE1, SMARCB1, SRC, STAT3, TGFB1, TOP2A, TP53, UROD, WWTR1, YAP1

Column: 41598_2020_62279_MOESM2_ESM.xlsx-ST27-Unnamed_94
Caption: Supplementary Dataset
Genes (36): NF1, NIPBL, NOTCH1, NOTCH2, NQO2, PALB2, PDPK1, PERP, PIK3R1, PIK3R2, PIK3R3, PPARA, PPP2R1A, PPP2R5D, PTEN, PTPN11, RAC1, RAD51, RB1, RBBP8, RELA, RNF8, RPA1, RPA3, RPL5, SERPINE1, SMARCB1, SMARCE1, STAT3, TGFB1, TOP2A, TP53, VEGFA, XRCC1, YAP1, ZC3H13

Column: 41598_2020_62279_MOESM2_ESM.xlsx-ST27-Unnamed_95
Caption: Supplementary Dataset
Genes (32): NF2, NOTCH1, NOTCH2, PALB2, PDPK1, PERP, PIK3CA, PIK3R2, PIK3R3, PPARA, PPP2R1A, PPP2R5D, PTEN, PTPN11, RAC1, RAC3, RB1, RBBP8, RELA, RNF8, RPA1, RPA3, RPL5, SMARCB1, SMARCE1, SOD2, TGFB1, TOP2A, TP53, VEGFA, WWTR1, YAP1

Column: 41598_2020_62279_MOESM2_ESM.xlsx-ST27-Unnamed_96
Caption: Supplementary Dataset
Genes (31): NFKB1, NOTCH2, NQO2, PALB2, PDPK1, PERP, PIGB, PIK3CA, PIK3CB, PIK3R3, PPARA, PPP2R1A, PPP2R5D, PTEN, PTPN11, RAC1, RAD51, RB1, RELA, RNF8, RPA3, RPL5, RRM1, SOD2, SPOP, SRC, TOP2A, TP53, VEGFA, WWTR1, YAP1

Column: 41598_2020_62279_MOESM2_ESM.xlsx-ST27-Unnamed_97
Caption: Supplementary Dataset
Genes (29): NIPBL, PALB2, PDPK1, PERP, PIGB, PIK3CA, PIK3CB, PIK3R1, PLCG1, PPP2R1A, PPP2R5D, PTEN, PTPN11, RAC1, RAC3, RB1, RBBP8, RNF8, RPA1, RPL5, RRM1, SERPINE1, SRC, STAT3, TP53, VEGFA, WWTR1, XRCC1, YAP1

Column: 41598_2020_62279_MOESM2_ESM.xlsx-ST27-Unnamed_98
Caption: Supplementary Dataset
Genes (28): NOTCH1, PDPK1, PERP, PIGB, PIK3CA, PIK3CB, PIK3R1, PIK3R2, PPARA, PPP2R5D, PTEN, PTPN11, RAC1, RAC3, RAD51, RELA, RPA1, RPA3, RPL5, RRM1, SERPINE1, SF3B1, SMARCB1, STAT3, TGFB1, VEGFA, WWTR1, YAP1

Column: 41598_2020_62279_MOESM2_ESM.xlsx-ST27-Unnamed_99
Caption: Supplementary Dataset
Genes (26): NOTCH2, PERP, PIGB, PIK3CA, PIK3CB, PIK3R1, PIK3R2, PIK3R3, PPP2R1A, PTEN, PTPN11, RAC1, RAD51, RB1, RNF8, RPA3, RPL5, SERPINE1, SF3B1, SMARCB1, SMARCE1, TGFB1, TNFRSF11B, TOP2A, WWTR1, YAP1

Column: 41598_2020_62279_MOESM2_ESM.xlsx-ST27-Unnamed_100
Caption: Supplementary Dataset
Genes (26): NQO2, PIGB, PIK3CA, PIK3CB, PIK3R1, PIK3R2, PIK3R3, PLCG1, PPP2R5D, PTPN11, RAC1, RAC3, RAD51, RB1, RBBP8, RPL5, RRM1, SF3B1, SMARCB1, SMARCE1, SOD2, SRC, TOP2A, TOP3A, TP53, YAP1

Column: 41598_2020_62279_MOESM2_ESM.xlsx-ST27-Unnamed_101
Caption: Supplementary Dataset
Genes (25): PALB2, PIK3CA, PIK3CB, PIK3R1, PIK3R2, PIK3R3, PLCG1, PPARA, PTEN, RAC1, RAD51, RAD51C, RB1, RBBP8, RELA, RRM1, SERPINE1, SMARCB1, SMARCE1, SOD2, SRC, STAT3, TOP3A, TP53, VEGFA

Column: 41598_2020_62279_MOESM2_ESM.xlsx-ST27-Unnamed_102
Caption: Supplementary Dataset
Genes (26): PDPK1, PIK3CB, PIK3R1, PIK3R2, PIK3R3, PMS2, PPP2R1A, PTPN11, RAD51, RB1, RBBP8, RELA, RNF43, RNF8, SERPINE1, SF3B1, SMARCB1, SMARCE1, SOD2, SRC, STAT3, TGFB1, TP53, VEGFA, WWTR1, XRCC1

Column: 41598_2020_62279_MOESM2_ESM.xlsx-ST27-Unnamed_103
Caption: Supplementary Dataset
Genes (26): PERP, PIK3R1, PIK3R2, PIK3R3, PLCG1, PMS2, POLE, PPP2R5D, RAC1, RB1, RBBP8, RELA, RNF43, RNF8, RRM1, SMARCB1, SMARCE1, SOD2, SRC, STAT3, TGFB1, TOP2A, VEGFA, WWTR1, XRCC1, YAP1

Column: 41598_2020_62279_MOESM2_ESM.xlsx-ST27-Unnamed_104
Caption: Supplementary Dataset
Genes (25): PIGB, PIK3R2, PIK3R3, PLCG1, PMS2, POLE, PPARA, PTEN, RAC3, RBBP8, RELA, RNF8, RPL5, SERPINE1, SMARCE1, SOD2, SRC, STAT3, TGFB1, TNFRSF11B, TOP2A, TP53, WWTR1, YAP1, ZC3H13

Column: 41598_2020_62279_MOESM2_ESM.xlsx-ST27-Unnamed_105
Caption: Supplementary Dataset
Genes (22): PIK3CA, PIK3R3, PLCG1, PMS2, POLE, PPARA, PPP2R1A, PTPN11, RAD51, RELA, RNF8, RPL5, SERPINE1, SMARCB1, SOD2, SRC, STAT3, TGFB1, TOP2A, TP53, VEGFA, YAP1

Column: 41598_2020_62279_MOESM2_ESM.xlsx-ST27-Unnamed_106
Caption: Supplementary Dataset
Genes (23): PIK3CB, PLCG1, PMS2, POLE, PPARA, PPP2R1A, PPP2R5D, RAC1, RAD51C, RNF8, RPL5, RRM1, SERPINE1, SMARCB1, SMARCE1, SRC, STAT3, TGFB1, TNFRSF11B, TOP2A, TOP3A, VEGFA, WWTR1

Column: 41598_2020_62279_MOESM2_ESM.xlsx-ST27-Unnamed_107
Caption: Supplementary Dataset
Genes (21): PIK3R1, PMS2, POLE, PPARA, PPP2R1A, PPP2R5D, PTEN, RAC3, RB1, RPL5, SERPINE1, SMARCB1, SMARCE1, SOD2, STAT3, TGFB1, TOP2A, TOP3A, TP53, WWTR1, XRCC1

Column: 41598_2020_62279_MOESM2_ESM.xlsx-ST27-Unnamed_108
Caption: Supplementary Dataset
Genes (23): PIK3R2, POLE, PPARA, PPP2R1A, PPP2R5D, PTEN, PTPN11, RAD51, RELA, SERPINE1, SF3B1, SMARCB1, SMARCE1, SOD2, SRC, TGFB1, TNFRSF11B, TOP2A, TOP3A, TP53, VEGFA, XRCC1, YAP1

Column: 41598_2020_62279_MOESM2_ESM.xlsx-ST27-Unnamed_109
Caption: Supplementary Dataset
Genes (22): PIK3R3, PPARA, PPP2R1A, PPP2R5D, PTEN, PTPN11, RAC1, RAD51C, RNF8, SF3B1, SMARCB1, SMARCE1, SOD2, SRC, STAT3, TOP2A, TOP3A, TP53, UROD, VEGFA, WWTR1, YAP1

Column: 41598_2020_62279_MOESM2_ESM.xlsx-ST27-Unnamed_110
Caption: Supplementary Dataset
Genes (24): PLCG1, PPP2R1A, PPP2R5D, PTEN, PTPN11, RAC1, RAC3, RAD51, RB1, RPA1, SMARCB1, SMARCE1, SOD2, SPOP, SRC, STAT3, TGFB1, TOP3A, TP53, TUBB1, UROD, VEGFA, WWTR1, XRCC1

Column: 41598_2020_62279_MOESM2_ESM.xlsx-ST27-Unnamed_111
Caption: Supplementary Dataset
Genes (22): PMS2, PPP2R5D, PTEN, PTPN11, RAC1, RAD51, RAD51C, RELA, RPA3, SMARCE1, SOD2, SPOP, SRC, STAT3, TGFB1, TNFRSF11B, TP53, UROD, VEGFA, WWTR1, XRCC1, YAP1

Column: 41598_2020_62279_MOESM2_ESM.xlsx-ST27-Unnamed_112
Caption: Supplementary Dataset
Genes (21): POLE, PTEN, PTPN11, RAC1, RAC3, RAD51C, RB1, RNF8, RPL5, SOD2, SPOP, SRC, STAT3, TGFB1, TOP2A, UROD, VEGFA, WWTR1, XRCC1, YAP1, ZC3H13

Column: 41598_2020_62279_MOESM2_ESM.xlsx-ST27-Unnamed_113
Caption: Supplementary Dataset
Genes (19): PPARA, PTPN11, RAC1, RAD51, RB1, RBBP8, RPA1, SERPINE1, SPOP, SRC, STAT3, TGFB1, TNFRSF11B, TP53, VEGFA, WWTR1, XRCC1, YAP1, ZC3H13

Column: 41598_2020_62279_MOESM2_ESM.xlsx-ST27-Unnamed_114
Caption: Supplementary Dataset
Genes (17): PPP2R1A, RAC1, RAD51, RAD51C, RBBP8, RECQL, RPA3, SMARCB1, SRC, STAT3, TGFB1, TNFRSF11B, TOP2A, VEGFA, WWTR1, YAP1, ZC3H13

Column: 41598_2020_62279_MOESM2_ESM.xlsx-ST27-Unnamed_115
Caption: Supplementary Dataset
Genes (14): PPP2R5D, RAD51, RAD51C, RB1, RECQL, RELA, RPL5, SMARCE1, STAT3, TGFB1, TOP2A, TP53, WWTR1, ZC3H13

Column: 41598_2020_62279_MOESM2_ESM.xlsx-ST27-Unnamed_116
Caption: Supplementary Dataset
Genes (13): PTEN, RAD51C, RB1, RBBP8, RELA, RNF43, SERPINE1, SOD2, TGFB1, TOP2A, TP53, VEGFA, XRCC1

Column: 41598_2020_62279_MOESM2_ESM.xlsx-ST27-Unnamed_117
Caption: Supplementary Dataset
Genes (14): PTPN11, RB1, RBBP8, RECQL, RELA, RNF43, RNF8, SF3B1, SRC, TOP2A, TP53, VEGFA, WWTR1, YAP1

Column: 41598_2020_62279_MOESM2_ESM.xlsx-ST27-Unnamed_118
Caption: Supplementary Dataset
Genes (14): RAC1, RBBP8, RECQL, RELA, RNF43, RNF8, RPA1, SMARCB1, STAT3, TP53, VEGFA, WWTR1, XRCC1, ZC3H13

Column: 41598_2020_62279_MOESM2_ESM.xlsx-ST27-Unnamed_119
Caption: Supplementary Dataset
Genes (13): RAC3, RECQL, RELA, RNF43, RNF8, RPA1, RPA3, SMARCE1, TGFB1, VEGFA, WWTR1, XRCC1, YAP1

Column: 41598_2020_62279_MOESM2_ESM.xlsx-ST27-Unnamed_120
Caption: Supplementary Dataset
Genes (12): RAD51, RELA, RNF43, RNF8, RPA1, RPA3, RPL5, SOD2, TOP2A, WWTR1, XRCC1, YAP1

Column: 41598_2020_62279_MOESM2_ESM.xlsx-ST27-Unnamed_121
Caption: Supplementary Dataset
Genes (12): RAD51C, RNF43, RNF8, RPA1, RPA3, RPL5, RRM1, SRC, TP53, XRCC1, YAP1, ZC3H13

Column: 41598_2020_62279_MOESM2_ESM.xlsx-ST27-Unnamed_122
Caption: Supplementary Dataset
Genes (10): RB1, RNF8, RPA1, RPA3, RPL5, RRM1, SERPINE1, STAT3, VEGFA, YAP1

Column: 41598_2020_62279_MOESM2_ESM.xlsx-ST27-Unnamed_123
Caption: Supplementary Dataset
Genes (8): RBBP8, RPA1, RPA3, RPL5, SERPINE1, SMARCB1, TGFB1, WWTR1

Column: 41598_2020_62279_MOESM2_ESM.xlsx-ST27-Unnamed_124
Caption: Supplementary Dataset
Genes (7): RECQL, RPA3, RPL5, RRM1, SF3B1, SMARCE1, XRCC1

Column: 41598_2020_62279_MOESM2_ESM.xlsx-ST27-Unnamed_125
Caption: Supplementary Dataset
Genes (7): RELA, RPL5, RRM1, SERPINE1, SMARCB1, SOD2, YAP1

Column: 41598_2020_62279_MOESM2_ESM.xlsx-ST27-Unnamed_126
Caption: Supplementary Dataset
Genes (6): RNF43, RRM1, SERPINE1, SF3B1, SMARCE1, SPOP

Column: 41598_2020_62279_MOESM2_ESM.xlsx-ST27-Unnamed_127
Caption: Supplementary Dataset
Genes (6): RNF8, SERPINE1, SF3B1, SMARCB1, SOD2, SRC

Column: 41598_2020_62279_MOESM2_ESM.xlsx-ST27-Unnamed_128
Caption: Supplementary Dataset
Genes (6): RPA1, SF3B1, SMARCB1, SMARCE1, SPOP, STAT3

Column: 41598_2020_62279_MOESM2_ESM.xlsx-ST27-Unnamed_129
Caption: Supplementary Dataset
Genes (6): RPA3, SMARCB1, SMARCE1, SOD2, SRC, TGFB1

Column: 41598_2020_62279_MOESM2_ESM.xlsx-ST27-Unnamed_130
Caption: Supplementary Dataset
Genes (6): RPL5, SMARCE1, SOD2, SPOP, STAT3, TOP2A

Column: 41598_2020_62279_MOESM2_ESM.xlsx-ST27-Unnamed_131
Caption: Supplementary Dataset
Genes (6): RRM1, SOD2, SPOP, SRC, TGFB1, TOP3A

Column: 41598_2020_62279_MOESM2_ESM.xlsx-ST27-Unnamed_132
Caption: Supplementary Dataset
Genes (7): SERPINE1, SPOP, SRC, STAT3, TNFRSF11B, TOP2A, TP53

Column: 41598_2020_62279_MOESM2_ESM.xlsx-ST27-Unnamed_133
Caption: Supplementary Dataset
Genes (7): SF3B1, SRC, STAT3, TGFB1, TOP2A, TOP3A, VEGFA

Column: 41598_2020_62279_MOESM2_ESM.xlsx-ST27-Unnamed_134
Caption: Supplementary Dataset
Genes (5): SMARCB1, STAT3, TGFB1, TP53, WWTR1

Column: 41598_2020_62279_MOESM2_ESM.xlsx-ST27-Unnamed_135
Caption: Supplementary Dataset
Genes (5): SMARCE1, TGFB1, TOP2A, UROD, XRCC1

Column: 41598_2020_62279_MOESM2_ESM.xlsx-ST27-Unnamed_136
Caption: Supplementary Dataset
Genes (5): SOD2, TOP2A, TOP3A, VEGFA, YAP1

Column: 41598_2020_62279_MOESM2_ESM.xlsx-ST27-Unnamed_137
Caption: Supplementary Dataset
Genes (5): SPOP, TOP3A, TP53, WWTR1, ZC3H13

Column: 41598_2020_62279_MOESM2_ESM.xlsx-ST31-Supplementary_Table_31_Clinical_trials_in_28_of_140_OncoOmics_BC_relevant_genes_according_to_The_Open_Targets_Platform
Caption: Supplementary Dataset
Genes (28): AKT1, AKT3, AR, ATR, CCND1, CDK2, CDK4, EGFR, ERBB2, ERBB3, ESR1, FYN, IGF1, JAK2, LCK, PDPK1, PIK3CA, PIK3CB, PIK3R1, PIK3R2, PIK3R3, POLE, RRM1, SRC, TGFB1, TOP2A, TUBB1, VEGFA
